Gene lists read by software from the paper's tables and supplementary files (Rummagene). Names were converted to human gene symbols, whatever the organism studied; row order is not kept.

Genes (223): SCP2, ACOX1, CC2D2B, ATG12, HRAS, TNFRSF13C, NRARP, AVIL, RHOQ, EPOR, USF2, MCTS1, RPS6, CYP3A5, GNAZ, GORASP2, CTNND1, TLCD3A, PLA2G12A, SESN2, DAD1, POU5F1, PDLIM3, MYL12B, GAMT, ATP1B3, CPLX2, LRRC69, CCN4, LGR6, EIF4EBP1, CBX5, PNRC2, STK11, UQCRC2, SOST, CCDC117, CA14, RCAN1, CCDC71L, OR2H2, ABHD11, BIN1, IL20RA, RRAGD, TMEM255A, PLAT, ARL8A, ONECUT2, CA12, ARK2C, PRRG4, MFNG, TFPI2, CASTOR2, BATF3, IGF1R, SMDT1, GABRB1, WNT9A, GLIPR2, RUNX1T1, ASPHD1, GATAD1, NEK6, DOK7, TRIM21, PPP1R42, OLAH, SBSPON, ACKR4, ONECUT3, GORASP1, PPARGC1A, ECHS1, C17orf58, HSD17B6, TFRC, AIFM1, MAP3K3, BCL2L2-PABPN1, PPARD, GNG4, GREM1, ZNF502, UBA52, ALPL, MTFR1, FOSL1, PPIF, TSR2, FXYD3, HDAC1, HSPA12B, TRIM71, ADK, PLEKHJ1, HLF, MSMP, MAML2, SLX4, WBP2, ZNF655, BNIP3, CSH2, PSMA6, SYT13, CDCA7L, PGF, HSD17B8, CSNK2A2, GNAI3, HIVEP3, RPS13, PIP5K1B, MUC19, SERP1, SESN3, STX4, OXCT2, PRODH, PRKD1, TMEM107, LARP4B, ACSM2B, DUSP21, ALDH1B1, DOLK, ASCL5, ITGB1, PPP1CB, RARA, SAXO1, ZNF688, ZBTB8B, SEC13, NDUFAF7, SLCO3A1, RPP21, CAPN8, ONECUT1, ATG4B, RHOC, PCYT2, ATP6V1G3, SPTBN2, ELMO1, OARD1, CDS2, PITPNA, INKA2, TBC1D7, VEGFC, PKIA, SLAMF1, ZFAND1, OPA1, CLVS2, MAML3, ZNF30, ACSL4, LPAR3, MIER3, SLC20A1, STX1B, PGAM1, DUSP10, HTATIP2, VMA22, SMIM12, FAM177B, TIRAP, NDUFC1, SPTBN4, ELOVL6, BMPR2, COL2A1, ZNF74, CDKN2B, ALB, ANKRD22, GDPD1, TMEM171, PSENEN, ABCF1, AKT3, COX5A, NUDT19, HNF4A, PIAS2, NUBP1, CASP7, MRPL17, SS18L2, CAV2, PABPN1, FOXC1, SF3A3, FDX2, ATP6V0E1, CREB3L3, NAA20, H2AJ, MAPK14, CCDC38, GGACT, AP1S2, HOXC8, SUV39H1, TNXB, PPM1D, ELF5, SNAPC5, PRKAA2, RPL39, GNAI1, MAPK1, SPN, TCL1B, NR2C2AP, EGFR, MITF, NFIX
Column: 12864_2025_12216_MOESM8_ESM.xlsx-Sheet1-Supplementary_Table_S4_The_miRNA-mRNA_regulatory_network

Genes (242): BCL2L2-PABPN1, STX4, DOK7, PRRG4, HIVEP3, ZNF502, TNXB, AKT3, GNAZ, RPP21, GAMT, BNIP3, SPTBN2, SYT13, GNAI3, GORASP2, MITF, HSD17B8, RALYL, MSMP, ARL8A, RPS13, SLC22A6, GNG4, PIP5K1B, NR2C2AP, CCDC174, WBP2, PPM1D, ONECUT2, SLC20A1, TMEM171, OPA1, LPAR3, SLAMF1, CAV2, ATP6V1D, ZNF831, EGFR, SF3A3, CYP3A5, LARP4B, PDLIM3, SERP1, ADK, SOST, MFNG, BIN1, PITPNA, ALPL, OXCT2, NAA20, POU5F1, NDUFAF7, PLAT, CA14, CCDC38, USF2, EIF4EBP1, TIRAP, CCNG2, GLIPR2, CDS2, RUNX1T1, RINL, AKT2, FOSL1, FOXC1, CCN4, SLX4, RHOQ, RCAN1, FAM177B, TMEM255A, PRKAA2, CDCA7L, PKIA, ACKR4, CD164, VMA22, DAD1, MCTS1, NUBP1, PSENEN, TLCD3A, PIAS2, ONECUT3, TFRC, OARD1, DOLK, RPL39, ZNF655, SMIM12, INKA2, HNF4A, SS18L2, ATG4B, ATG12, ARK2C, TFPI2, NFIX, SNAPC5, CASP7, AKR1A1, HOXC8, ZNF74, SLCO3A1, ENAH, ELMO1, UQCRC2, IGF1R, RHOC, EPOR, TCL1B, NUDT19, RPS6, NEK6, ATP6V1G3, PPIF, SESN3, NDUFC1, MTFR1, ACSM2B, MAPK14, RRAGD, FXYD3, H2AJ, ELF5, ACVR1C, CDKN2B, ASCL5, TRIM21, MRPL17, CREB3L3, TSR2, OR2H2, PPARGC1A, AP1S2, ECHS1, PRKAB2, HLF, PCYT2, RARA, PRKD1, CSH2, ZNF688, ASPHD1, PPP1R42, SPN, SESN2, GATAD1, PNRC2, C17orf58, GGACT, NRARP, COX5A, PGAM1, MYL12B, MOBP, MUC19, AVIL, PLA2G12A, ITGB1, TMEM107, ANKRD22, ZNF30, CTNND1, MIER3, STX1B, CCDC117, ACOX1, BMPR2, MAPK10, PPP1CB, GREM1, CSNK2A2, SEC13, HSPA12B, HSD17B6, CC2D2B, HTATIP2, FDX2, BATF3, TNFRSF13C, CCDC71L, SMDT1, ONECUT1, SAXO1, CBX5, ATP1B3, OLAH, SCP2, CPLX2, HRAS, GNAI1, MAML3, CA12, PLEKHJ1, PRODH, DUSP10, CASTOR2, GORASP1, SUV39H1, MAML2, HDAC1, PABPN1, G6PC3, CAPN8, ZFAND1, ATP6V0E1, CLVS2, VEGFC, LRRC69, ALDH1B1, GABRB1, PSMA6, IL20RA, ZBTB8B, ALB, SPTBN4, PGF, GDPD1, UBA52, ELOVL6, MAPK1, COL2A1, TBC1D7, DUSP21, STK11, ABCF1, SBSPON, PRKAB1, TRIM71, MS4A8, LGR6, PKP4, AIFM1, PPARD, MAP3K3, ABHD11, RMND5A, ACSL4
Column: 12864_2025_12216_MOESM9_ESM.xlsx-Sheet1-Unnamed_1

Paper: PMC12817609
